Gene lists read by software from the paper's tables and supplementary files (Rummagene). Names were converted to human gene symbols, whatever the organism studied; row order is not kept.

Genes (7): EGF FGF2 IL13 IL15 IL18 IL6 VEGFA
Column: jt-95-664-s001.docx-0-Biomarker

Paper: PMC10637304
